Paper: PMC6881255
Gene lists read by software from the paper's tables and supplementary files (Rummagene). Names were converted to human gene symbols, whatever the organism studied; row order is not kept.

Column: 11626_2019_Article_403.nxml--Primers
Caption: 7500 instrument (Applied Biosystems, Foster City, CA). All used primers are listed in Table **1**  List of primers used in this study. List of gene IDs for all target genes used and their corresponding primer IDs and suppliermiR-200cmiR-203miR-205VEGF-AVEGF-CGUCA1CCITED1MYBPHYKL-40 /CHI3L1KCNQ1OT1ERBB2GPR27S100A9DLK1GDF6PXDNTLR4BMP4CDH2
Genes (12): GUCA1C, PXDN, MYBPH, BMP4, GPR27, S100A9, TLR4, GDF6, CITED1, ERBB2, CDH2, DLK1
